Paper: PMC11196114
Gene lists read by software from the paper's tables and supplementary files (Rummagene). Names were converted to human gene symbols, whatever the organism studied; row order is not kept.

Column: elife-90943.nxml-Table_2-Immune_mediator
Genes (18): CCL17, CCL2, CCL3, CCL4, CXCL10, CXCL8, IL10, IL13, IL15, IL17A, IL2, IL4, IL5, IL6, IL7, SLPI, TNF, VEGFA

Column: elife-90943-fig2-data1.xlsx-Figure_2-source_data_1-Figure_2-source_data_1_Vaginal_immune_mediator_shifts_across_gestational_age_in_term_uncomplicated_pregnancies
Genes (19): CCL17, CCL2, CCL3, CCL4, CXCL10, CXCL8, ID1, IL10, IL13, IL15, IL17A, IL2, IL4, IL5, IL6, IL7, SLPI, TNF, VEGFA
